Gene lists read by software from the paper's tables and supplementary files (Rummagene). Names were converted to human gene symbols, whatever the organism studied; row order is not kept.

Genes (1422): SUCLG1, EPHX2, FFAR4, E2F1, IGFBP2, FERMT1, SRP68, TRIP10, ARL8B, COL14A1, SIGLEC15, TMEM244, SPOCD1, CHN2, SLFN13, ISG20, LILRA1, FOXK2, SLC38A2, SLC1A7, KCNJ5, PPP2R2C, KLHDC4, TTLL9, SMYD4, ETS2, LPIN1, TRIP4, MAPDA, ITPRID1, ATAD3C, ST8SIA1, TACC1, MYO16, ZNF827, ACAD8, PLEKHG3, NAP1L4, PRRT4, AMOTL2, MMP14, LMO2, SMAP2, BCL7C, MLLT3, TAF10, RHCG, TRIM44, NACAD, ROBO3, KDM5B, CACNA1B, KCTD1, DNASE2, IDO2, SPRR4, GOLGA5, GPD1, MEF2C, TEKT4, PXDC1, FAM24B, MYOM2, MAL2, CPLX1, TRIP12, OPRD1, PROZ, ERGIC1, PRPF8, DOCK5, QTGAL, KDM4B, SOX18, MYO1G, SPMIP5, EPS8L2, MMP15, COXFA4L2, ULK3, PSTPIP1, RESF1, SETD1B, CBX7, SDSL, SRRM4, TGFBI, TBPL1, CRYGA, ROBO1, FAM241A, PSMB2, TBC1D8, TGFBR3, ERI3, TP53AIP1, ZBTB7A, GTF2H4, TLL2, ADORA2A, MTCL2, SGK1, KCNK9, TBC1D1, LOXL4, HTR1D, ICE1, CLEC9A, PDIA6, KSR1, PELI2, TLR6, GLO1, KIF6, MTA1, RPF2, LRRK1, PARD3, HES3, ABCB8, WNT3, SHROOM3, PRDM6, MAN2A2, BST2, PGF, FBXL16, SLC24A3, ARF5, BIRC6, RAB19, SPPL3, AHDC1, ZNF536, COLEC10, PTBP2, MSGN1, MAML3, TRIM22, DOCK6, RPL3L, KCNN4, RBP4, CCDC154, KBTBD11, TCF7, GPRIN1, NYNRIN, NOL4, CELF6, PCP2, CFAP157, TAS1R3, SLC7A4, USP3, RPL37A, TPPP, ATG16L2, BTBD19, SBK1, LRP3, PGD, C22orf15, ALPP, ADAP1, DAB2IP, UBR5, SELPLG, LARP4B, IFIT5, COL4A1, NCLN, NMRAL1, TSPAN18, MMP28, ZNF578, FURIN, PPARGC1A, CA13, DPY19L3, RAB32, CCR7, SLIT3, SLC25A18, NOD2, PPM1L, SLC9A5, SAYSD1, NTNG2, TENT5C, NTHL1, MTSS1, RNF112, SHC2, YWHAG, DPH7, TTC7A, ANKH, SKI, HFE, MIEF1, NOTCH3, OPCML, MDN1, TNF, ARHGEF10, CHCHD6, GPR3, SLC26A1, ETS1, HIVEP2, EVA1C, ZNF264, BEAN1, ATP6V0C, ERI1, SEC61A1, RUNX3, MFAP4, UBASH3B, NUDT14, NEK4, STXBP4, GALNT2, GUCA1A, DUOX2, LEFTY1, CACNA2D3, REP15, TRIT1, CDH22, C2CD2, CLEC14A, PIGT, RAB3B, ASPSCR1, CARS2, LEFTY2, MYO7B, MYCN, SLC15A5, HLCS, CLDND2, SPIRE2, EXT1, RARA, VWCE, CATSPER4, GPR65, LIMD1, ZFP82, SASH1, PXT1, CCDC97, FAM184B, FARP1, CMC1, SPSB4, WNK2, REST, CALM2, ASAH2B, IL22RA1, NDST4, CLN5, CD6, TOP1MT, CHSY1, HECW1, PTAR1, WDR33, TRPC1, NTM, SOX7, IGF1R, PRRX2, TAMALIN, ARHGAP10, KDM1B, TEKTL1, HOXA2, NRG1, ZNF747, TNS1, SFT2D3, STT3B, ZNF256, FOSL2, ACAT2, CSNK2A2, CDK5RAP3, VIPR1, RASAL1, HOXB2, CHD4, GRIN2B, TRIM52, NFAM1, CNNM1, PPFIBP2, CRISPLD2, GNG12, APOC1, SIPA1L3, INTS10, SRRM3, DLGAP2, TMEM233, GALNT5, ZSCAN5A, STOX2, USF3, PDYN, MCPH1, SDCBP2, EEIG1, UBE2F, DNAH1, UBALD2, SLC9A1, RGS1, ACTL9, STC2, ZFP41, ARPC1A, SLC2A1, PRAG1, TPST1, ALPG, CSF2RB, NSMCE2, MANBA, LELP1, EPB41L1, NME3, CDHR1, KEL, SPON1, IFNL2, MESP2, MARK4, PARP6, BRD1, TMEM167B, NCAM2, FGFBP2, PKN1, KCNH3, RBM33, ALKBH8, CNTNAP2, PDGFRA, PEX14, ZFP62, PBX2, SMNDC1, NAA15, INPP5A, ANPEP, CECR2, CARD11, NID1, SEMA6A, BRSK2, RCL1, S100A2, LRRN1, ADARB2, FKBP14, SLC9A3, RASA3, GML, GLI2, PPP1R15A, CFAP276, STOML2, PSMB7, AVPR1B, MARCKSL1, ZNF800, HSPA12B, TSNARE1, STAT5A, LPL, DISP3, NELFB, EFR3A, MTURN, UACA, ARHGEF15, PPP1R11, DPM2, SCHIP1, HOXB9, LMAN1L, TEX29, MRPL20, PIEZO1, VRTN, FRMD6, ZFYVE28, COL20A1, CYP2W1, GNG7, MPI, PDE6H, SCAMP2, ZFPM2, MCCC1, PSMB10, FSTL4, C11orf91, GOT2, ARHGAP18, QSOX2, MAP2K3, MLYCD, MAP4K2, CHL1, PPARGC1B, TDRD9, KCTD14, C10orf95, UNK, SLC25A2, WDR54, CREB5, CYTH4, ZNF423, TEAD3, ENPP5, OTOF, ZBTB3, LPCAT2, FBRSL1, GPR160, C19orf25, BICDL1, CAMTA1, ACSF2, MATN1, CFAP92, MKRN3, NOTCH4, FAM47E, SOAT2, PAFAH1B1, CHD9, ZFPM1, SPNS2, KATNAL2, PTGER1, METAP2, MICALL2, TBCD, TTBK1, SKAP2, CAVIN1, FBXL7, ZNF615, JPH1, UTS2R, WDR82, RTN1, NHLRC4, CCDC88C, RALA, NCOA5, CDO1, CCN5, PTPRQ, MYNN, RTF1, SLCO4A1, CD19, RTF2, RBM22, WDR41, KLHDC2, METTL14, DNAJC5, BUB1, OR4L1, SUSD6, LPAR2, CILP2, C21orf58, BCAR3, MGAT3, CLEC11A, PCDHB16, CCND2, CCDC149, RAC2, JCAD, EFNA5, CBLB, PISD, SLC5A2, HK3, TRHR, MEPCE, UBA7, TLCD5, GIMAP5, MRPL58, CLIC1, ZC3H12C, PLCL1, COL18A1, ZZEF1, TEDC2, TNIP1, NEDD9, PON3, PIK3R2, BTBD3, ZBTB26, CABIN1, CDYL, TAFA2, TAS2R38, PIP4K2A, PIGZ, OR5D16, XKR6, DHX33, PDZRN3, LCK, RXRB, SEMA6C, WFIKKN2, EPHA4, TUBB, SLC25A30, CDC20, PCYT1A, TBC1D23, MKRN2, TMTC2, LDLRAD1, EFEMP2, KHDC1, MED13L, CLEC3B, PXDN, MBD3, NAV1, BTBD16, SUGCT, HAS1, ARHGEF10L, ARHGAP29, CASQ1, CNOT11, PIK3CD, GPR20, PLXND1, HLA-DMA, PTP4A1, ZNF362, NLGN2, TEPSIN, DUS1L, ZNF624, STAT5B, SLC11A1, BICDL2, ABCF3, CDKN2C, AMN, EVI5, REM2, CD48, HAPLN2, UPF1, TUBGCP6, CD274, MEGF6, NFIX, SEMA3C, ACTR8, ID3, SOX10, ESR1, PCGF3, CBR3, NGFR, CRIP2, TENM4, ZNF84, TRIM65, JAK3, SMIM3, NIPSNAP1, KIAA0513, OTX1, CIMAP3, MARK1, NHERF1, TOM1L1, SH3PXD2B, THBS1, AXIN2, HCRTR1, KLHL31, ATP5MC2, C2CD4A, KIF1C, RPL23, OCLN, TMEM184B, ETNK2, SH3BP5, GRK5, KCTD10, SNRPF, BMPR1A, NEK5, EXOSC2, TBC1D24, MEAK7, PCDHB6, ORMDL3, S100A3, TRIM59, NCR2, ZBTB38, ITPKB, GLIS1, KCNIP3, GPC2, CCL25, ZNF124, TTLL10, CLINT1, FSTL1, ANXA4, FYB2, SPSB1, PRKCA, LMF1, MCOLN3, SHANK2, TRAF7, RABGAP1L, PRDM8, FAM180B, RNF208, SFRP5, GOLGA4, ZBTB46, ADORA2B, SLC17A9, UBE4A, PHLDA2, M1AP, DNAH17, PNRC1, P2RX7, ABCG5, SUSD3, LTN1, EMID1, PKNOX2, ACR, IFI16, PLCD3, IER5, ARHGAP21, GABRG1, HLA-B, PHACTR1, ACSM1, CHURC1, RGL1, GRB10, DUSP7, BTG2, VPREB3, GCNT3, TRIM67, STAT6, MTNR1B, ADAMTS9, ARHGEF28, SLC28A1, LOXL1, SPEF1, FEZ1, SERPINB1, PLLP, OTOP3, SNTG2, PURA, RIPK3, RORA, WDR88, PTPRN, TNXB, RALGDS, COL1A1, RAB26, YJEFN3, CCN2, RHOD, NR2F6, EVL, PPP1R26, AGPAT3, XYLT1, SNAPC5, GRIK3, IKZF4, METAP1D, MYEF2, EDN2, NXN, CDH15, ABCB10, PYROXD1, S100Z, ZCCHC2, H1-1, SLC25A22, C1orf21, MAPRE2, WIPF3, SUFU, CHADL, MEIS1, MOB3A, GIPC2, RPS6KB2, FAM169A, ARHGEF19, TANGO2, SOS2, NGEF, ZNF718, MUC6, WDR90, HEPACAM2, MXRA8, PRSS23, ZNF875, FAM234A, GRHL1, OR1F1, PRKCG, NUAK1, ADCY1, COX10, CPAMD8, SNX31, CHRNA6, EEFSEC, ZNF710, ITGB7, NPHS1, GUCY1B1, TNFRSF11A, RNF207, KCNAB3, ZNF19, GLP1R, THSD4, VWA3A, GUF1, PARP16, DENND3, JMJD8, CNIH2, OR4K2, TMEM209, CRADD, EEF2, IFT38, SGMS1, ATP9A, RCOR1, STXBP6, CS, TOLLIP, ICA1L, RNF122, RGMB, TRIM48, MLLT1, ZCWPW1, ZNF598, CRIP3, SBNO2, DDIT4, UNC13D, USP19, ANGPTL6, CXCL9, APC, SCGB2B2, CUX2, MFHAS1, PLOD1, B3GNT8, CD38, RGS22, AKAP8, FOXJ3, DLG2, SLCO3A1, MSX1, VAT1L, ZNF787, DCAF12, GUSB, RPS19BP1, IGSF21, DLGAP4, CRYGN, TMEM26, FAM234B, EGR4, CPA2, TBC1D9, PRDM11, RIIAD1, FGF11, S1PR1, DLK1, ANKRD24, LY6G5C, EHD3, NTSR2, EMILIN1, SHBG, UAP1L1, CSRNP1, VENTX, TCIRG1, AHNAK, NHSL1, GLUD1, HRC, CCDC88B, FTO, ANKRD11, COL5A1, MDFI, MYORG, RNF157, TBX2, FRRS1, SCN8A, MYO1D, RFWD3, TNN, RPS6KA2, MAN1C1, GLB1L3, LYPD5, CD84, CHRNA5, FAM171A1, FMNL2, ZSWIM1, NOD1, MBLAC1, TRIP6, RAMP3, TCHH, HSPB8, C14orf180, C18orf21, UBE2G1, RPS5, STK39, SERINC5, NAXD, TOB1, SPATS2, GATAD2A, PLD2, RNF186, DCAF7, CCL16, KDM6B, SLC35F6, PARD6G, LIPH, ZC3H12A, KLF2, RPL22L1, EVX1, COBL, EXPH5, LMO3, MAFK, MROH6, SLC35F3, CCND1, PCNX2, SPTBN5, MCC, IL11, IFITM1, CLK3, CBFA2T3, MC1R, CYP1A1, GIMAP8, MBD3L1, MAST1, PEBP4, SYTL3, ATOH8, LRP4, HS3ST5, TMEM132B, SAC3D1, VTI1A, CAMP, NUDT19, CRTC2, DCSTAMP, MSX2, OPRK1, SLC25A37, SLC7A11, PACS1, FN3K, ZNF764, HCN3, ADAMTS8, FBXL15, PLXNA2, PAQR7, TSPEAR, GAL3ST2, FAM114A1, EIF2AK4, PTPN21, GNB4, SCAND3, ECHDC2, TBX4, RYBP, PRRT1, CCDC33, KPNA4, POU2F3, HOXB3, PSMA7, TXNIP, GOLIM4, PRSS36, DICER1, TMEM86A, PDZD7, TADA2B, AHRR, RADIL, FIS1, POMP, TTLL8, GALNT9, GSS, IL18RAP, POPDC2, SAA4, HYAL1, RAB43, SLC6A3, CACNA2D4, BAG3, LAMTOR5, TMEM256, PLVAP, SYT13, NR4A2, RAPGEF1, CELSR1, MRPS15, OR2W1, FNDC3A, ZNF232, SIN3B, NT5E, PANK4, CYP1A2, ANK3, CDIP1, ACTA1, KNDC1, HSD17B8, FGF6, ANKFN1, TBC1D10A, SAMD1, CD93, KLHL36, MBOAT2, DSCAM, GALNT17, SLC43A1, VIPR2, CDH5, TSHZ3, VAC14, RPL35, GREB1, FBXO33, LRP5, CNNM4, TRMT44, B3GALT4, KIF5A, SLC16A12, JAKMIP3, FRMD4A, B2M, PRPH2, TUBA1B, CD72, TGIF2, CSGALNACT2, ITPR3, PTPRG, TNRC18, BLVRB, SAFB, SDK1, ZNF184, FBXW5, RNF175, DCP1A, CAMK4, CHCHD2, ATP8B4, PRR21, ENPEP, DNAJC11, CDH4, DDB2, UNC5B, MACROH2A2, RMDN1, ANKRD33B, TBCA, PNPLA2, LIN7A, UNC13C, LIMD2, ATP6V0D1, GRHL2, FBXO17, LMTK1, SRP14, ZNF341, SNRNP70, KCNS3, AGPAT4, PYGO2, SLC25A42, HIC2, HS3ST1, TRIO, TCAF1, DNALI1, ZNF684, FBXL22, LRRC41, IQGAP2, RPS6KA1, RBSN, DRAM1, APCDD1, PITPNM2, ZBTB49, CST6, ELOA, DBX2, PSKH2, CCDC47, COL23A1, ETV5, UBE3C, KLHL21, EVA1B, PCSK9, S100B, XXYLT1, UVSSA, STARD9, ZAR1, RNF44, CREB3L2, OXR1, PON1, KLHL20, ZBTB45, KRTAP17-1, PAK2, WDR11, KLHL29, DHRS7C, MEIOC, TMEM242, AKAP8L, ZDHHC21, SLC2A14, TRAF1, TECPR1, SYTL1, RFXAP, ZKSCAN4, SERPINB5, DEFB125, JAZF1, ADAM11, ARMH1, CNKSR3, OR4N5, TBC1D10B, TMEM63A, SEL1L, C10orf90, CRTAC1, ZBTB2, PRR35, CCDC24, MRPL23, KCNT2, RUNX1T1, TRABD, FAM13A, GALNT8, PPP1R27, ZMIZ1, RBFA, DCHS1, BGLAP, CABP4, TMEM33, ELK3, KIF26B, PPP1R1B, MNT, ATF3, RCBTB1, ZC3H3, PHF20, GPSM2, PPFIA3, RBFOX3, MCM3AP, ZBED4, ACTB, GFI1, EP300, CAMKMT, SRCAP, TMEM115, CFDP1, ZNF395, HACD3, TUBB1, ZG16B, SLC22A16, FOXJ1, CES4A, WWOX, ACKR3, ATOH7, PRSS22, TFR2, USP10, CUL9, SOCS2, PLEKHA6, ZNF292, PARP4, PNLIPRP2, SRGAP1, TLE1, KLF13, RACK1, TBC1D13, NKAPL, KIF5C, ST3GAL5, MN1, CCDC146, DNER, TP53RK, KLHDC1, MESP1, ADHFE1, RIPOR2, RNF144A, GFM1, TRERF1, DUSP29, SYNGAP1, RAI1, SEMA4C, BBS5, SGPP2, ABHD10, LGALS1, ATP5ME, CD86, CYP7B1, ERRFI1, KATNB1, CD70, DDIT4L, NADK, ECEL1, KIF3C, DAPL1, MTAP, SP7, ADCY7, CYRIA, EXOC2, NAALADL1, H2AC21, TRPM1, VWA3B, CCDC136, RDH5, ENO1, MRPS27, DYNC1LI2, LONP1, SERTAD2, ACOX2, SUSD2, GTPBP2, STMN2, GPANK1, EXOC6B, SYT17, MRPS25, TMEM181, SEMA3A, IKBKE, VWA7, ADGRA2, TEAD1, TNFRSF21, RBM8A, TRAM1, ANKS1A, PSMD3, GPD1L, HLA-DOA, CHST11, ZIK1, MUC2, MAP6D1, MTG2, TAFA5, FOXH1, TMEM126A, PCDH12, KIF26A, C8orf74, TYK2, KMT5A, CCDC71, NDUFC1, SHCBP1L, GRPEL2, MACO1, LILRB1, DENND1C, CD5, DEAF1, PNKP, FILIP1, ARHGDIA, GNS, JMJD6, CIITA, B4GALT1, CXXC5, OLFM1, AGFG2, ZNF212, USP44, LEP, TMA16, DCK, HERC5, PCDHB5, RNF115, TRA2B, CCZ1B, ZDHHC1, RBM20, KLF16, RPS18, RALGAPB, ECE1, NPR1, RBBP8NL, SERPINF1, PADI1, HUS1, TECR, STX1B, JPH3, PLCL2, ITGA2B, HS6ST1, PIAS1, SMG8, USP32, DLST, ZIC2, GPR68, GNA12, OR51S1, SLC67A2, AGBL4, GJA5, ZSCAN1, LAMB2, TOMM20L, DGKE, ZNF425, ZSWIM4, INTS1, TMEM200C, WRAP73, RHOJ, SLC35E1, BAHCC1, P2RX3, SCFD2, RAB3A, ITGBL1, HTR6, CCDC172, TNFRSF1A, PTPN7, LMCD1, NOTCH1, SLC44A4, ATG4D, RIN3, SLC19A1, EFCAB14, TAF1D, RASGEF1A, HDAC4, OR2B6, MAP2K1, ARL4C, MUC21, DAAM2, TBC1D20, PKD1L1, DIP2C, DSCC1, LPCAT4, SH2B2, FAM20B, DDX21, OSM, DEFB132, TOX, TNS3, NACC2, PHAF1, MYLK3, MAP3K13, VWF, B4GALT6, ASB1, ANP32B, MLNR, FBXL18, HOXB7, TNR, BICRA, CABCOCO1, PASK, ZCCHC14, NLRP2, CAPZB, HERC3, TBX18, EP400, TSC22D4, PCED1B, EPS8, LZTS2, ETHE1, NFE2, TMEM97, RIN2, SEC23IP, LPCAT1, SLC52A3, PIPOX, PIM1, LRRN4CL, MEX3D, SORL1, BICC1, EHBP1L1, LINGO3, AURKB, TM4SF19, C1orf115, DCTN6, NGB, PGA5, LYPLA2, DHRS3
Column: epi-11-1487-s2.xlsx-Table_S1-Unnamed_11
Caption: Click here for additional data file

Genes (1056): EPB41L1, CHL1, CABCOCO1, FAM184B, IFI16, RNF175, GIMAP8, GOLIM4, CHSY1, RTF1, PLD2, NUDT14, SLC25A18, OPRD1, C1orf21, SOX7, NPHS1, EXT1, COL20A1, SH2B2, ARMH1, PARD3, MAL2, ENPP5, GNA12, RASAL1, TSPAN18, SLC25A22, LILRA1, GML, MTCL2, TDRD9, KIAA0513, APC, CLINT1, CRIP2, SLC44A4, DICER1, FRMD4A, CIITA, CCN2, SNTG2, NAA15, WDR82, DNER, CRTAC1, ZBTB3, AHRR, ZSCAN1, DHX33, DLGAP2, C2CD2, ARHGEF10L, CA13, SRGAP1, SH3PXD2B, KIF3C, SKAP2, BAG3, ZNF684, VIPR2, MYOM2, CNKSR3, HCN3, ICA1L, CUX2, SAC3D1, ABHD10, SRP14, AGBL4, NHSL1, PHLDA2, EXPH5, FBXL22, CECR2, HOXA2, POPDC2, GAL3ST2, HOXB2, TMEM242, RFWD3, PPARGC1A, ADGRA2, TRPM1, MTA1, CHADL, PSKH2, MAP6D1, FSTL4, ALKBH8, MAML3, MSX1, HOXB9, SIPA1L3, SOCS2, GFI1, HFE, ANGPTL6, B3GNT8, ZCCHC2, WDR88, TRIO, BLVRB, CASQ1, KNDC1, NXN, CDH4, CACNA2D4, FBXO17, TEDC2, BICC1, HERC3, SOX10, STXBP6, DCAF7, JPH3, CCDC88C, TNF, TAFA5, FAM47E, TMTC2, CDH22, AHNAK, MLNR, B3GALT4, PIGZ, CD70, TRIP4, DRAM1, COLEC10, CNNM1, GUCA1A, RBFOX3, ARF5, GPR160, TBC1D10B, ARHGEF15, RBBP8NL, PRR35, MRPS25, CELSR1, EEFSEC, ACTA1, RHOJ, HRC, OLFM1, MICALL2, LMF1, PRDM6, ZDHHC1, DDB2, ZNF787, RNF115, ACKR3, TMEM132B, SYT13, CAMTA1, MN1, SUSD3, HEPACAM2, PLOD1, SLC26A1, SNRNP70, SLC67A2, MYCN, TSNARE1, ETS1, HES3, HS3ST1, RNF208, WDR54, DLG2, COL23A1, FBXO33, SPPL3, GPRIN1, MLYCD, SLFN13, RTF2, SAYSD1, SEMA6C, SLC16A12, PCDHB6, P2RX3, GABRG1, CS, GUCY1B1, GLP1R, ACAT2, SGK1, PSTPIP1, TEAD1, ITPR3, TMA16, TP53RK, IDO2, TECR, EPS8, UBE3C, GRIK3, PRKCG, ZNF362, EPHX2, GALNT8, PRKCA, RGL1, SPIRE2, TRIM44, SLC35F3, RBFA, CCDC149, CYP1A2, TRAM1, TRHR, KCNH3, CHRNA6, LEP, DHRS3, STX1B, KPNA4, PRDM11, CBLB, RBM22, MEPCE, TRPC1, WFIKKN2, CYP2W1, TBC1D20, ZIK1, LZTS2, PPM1L, DLK1, SLC7A4, SIGLEC15, CHURC1, IGFBP2, ZCWPW1, ABCF3, USP3, CSNK2A2, C21orf58, AMOTL2, SOX18, MUC2, LMO2, PIGT, MBD3L1, TCIRG1, ADORA2A, MAP3K13, RAI1, TLE1, NEDD9, SHROOM3, TGFBI, DEFB125, CHN2, PCDHB5, ST8SIA1, FOXH1, RYBP, OR51S1, NCAM2, MKRN2, ZNF395, UACA, RAC2, SPMIP5, RPL3L, IGF1R, STAT6, KCTD14, RPL22L1, C2CD4A, RGS22, COL5A1, EIF2AK4, LMAN1L, ENO1, KLHL29, PPP1R26, ARL8B, PRAG1, GOT2, RCOR1, FAM24B, MXRA8, QSOX2, RADIL, REP15, ECE1, ATP8B4, GOLGA4, SERPINB5, CCDC146, NTSR2, PAK2, GPD1, TMEM209, RCBTB1, MATN1, ZSWIM1, SFRP5, KLHL36, KCTD1, CNOT11, CRADD, COL4A1, VRTN, MLLT3, IER5, NGFR, FAM241A, PRSS23, UNC13C, HECW1, GJA5, MEGF6, ATG4D, KRTAP17-1, FIS1, GALNT17, LELP1, SLC52A3, SLC11A1, KBTBD11, PTGER1, S100Z, PON3, TRERF1, LEFTY2, CATSPER4, NACAD, TRIM22, DNAJC5, SMNDC1, C1orf115, ARHGEF10, PXT1, PRRT4, UBA7, CAPZB, BICDL1, ATAD3C, CXCL9, BTG2, PARP16, PISD, NTNG2, DENND1C, TEKT4, ZNF264, ESR1, STARD9, SLC1A7, SGPP2, NPR1, KLHL21, DNALI1, MBLAC1, WNT3, LPCAT1, DNASE2, WDR41, PGD, NKAPL, RPF2, SMAP2, BGLAP, DAB2IP, TMEM200C, RIN2, TNS3, PDZRN3, TTLL8, PLVAP, ZBTB26, STOX2, BTBD3, PAQR7, NCLN, DENND3, MYNN, FAM234A, NID1, GRHL1, HYAL1, S1PR1, PDIA6, AGPAT4, MTG2, SLC9A1, TECPR1, CPAMD8, WDR11, TNR, WIPF3, TEKTL1, THBS1, ACR, TNFRSF1A, COL1A1, BUB1, MMP15, SLC2A14, VAC14, FBRSL1, RGMB, DBX2, NEK5, DUSP29, PCYT1A, ST3GAL5, OR4L1, MC1R, ANKS1A, CYP1A1, ATOH8, JAK3, FBXL16, HCRTR1, RBM33, CCDC136, PIK3R2, NDUFC1, MYEF2, SCHIP1, WDR33, SCGB2B2, MCOLN3, BTBD19, GLB1L3, DHRS7C, SBNO2, METAP2, TBX2, ZFYVE28, TANGO2, JAZF1, PHAF1, FGFBP2, GRIN2B, PRSS22, PARP4, UBASH3B, PLLP, CCZ1B, ADAMTS8, TADA2B, SNX31, NHERF1, IL18RAP, CMC1, LTN1, GFM1, MARK4, ERI1, PCDH12, FN3K, OR5D16, CNNM4, TSC22D4, GNB4, UAP1L1, ERI3, TP53AIP1, GUF1, EP300, HAPLN2, MROH6, KATNAL2, ISG20, LY6G5C, NCOA5, GALNT2, ZSWIM4, ACSM1, EPHA4, CRIP3, RNF112, TEAD3, DPH7, LGALS1, KIF5A, TM4SF19, SLC7A11, TMEM184B, COBL, CDC20, SP7, MRPL23, PHACTR1, GUSB, ROBO1, ANKFN1, APCDD1, OPRK1, VTI1A, SDK1, MMP28, TMEM26, HIC2, ASAH2B, TBC1D23, PNKP, DCAF12, FBXL15, PCDHB16, CDYL, ADAM11, CFDP1, EVA1C, MARK1, MMP14, KHDC1, OR2W1, TMEM126A, GLI2, PADI1, PIP4K2A, PXDN, ZNF341, VWA3B, FAM114A1, ZFPM1, NRG1, OR4N5, INTS10, FAM180B, MEIS1, EMILIN1, CAMKMT, MAP4K2, C18orf21, HDAC4, MDFI, LMO3, TBPL1, DSCC1, PTPRG, FFAR4, CHCHD6, SPEF1, GALNT9, TLR6, CPLX1, USP32, ZNF875, STK39, FAM20B, PSMB2, MYO7B, USF3, ZBTB49, TAS1R3, GRHL2, CDKN2C, NGB, OTX1, SRRM4, ADARB2, TRIM59, SPON1, RBM20, ANKRD33B, BAHCC1, PRRX2, RTN1, KLHL31, PPFIA3, ARPC1A, ARHGAP10, SPRR4, LIPH, GRK5, TNFRSF21, KATNB1, HSPA12B, MSX2, AURKB, ADAMTS9, TOLLIP, GIMAP5, EFEMP2, DNAJC11, DOCK6, CILP2, MEX3D, TTLL9, TYK2, RABGAP1L, RUNX1T1, RIPOR2, SCN8A, LPCAT4, MANBA, TRA2B, TMEM233, RAMP3, CAMP, CCN5, PPARGC1B, EXOSC2, FAM234B, CD93, ATP5MC2, PNLIPRP2, RHOD, TMEM244, TSPEAR, LYPLA2, LRRN4CL, ARHGAP18, CRISPLD2, ZNF615, OXR1, XKR6, PRSS36, ZNF212, SFT2D3, ZSCAN5A, MUC21, PKNOX2, KLHL20, C10orf90, GREB1, CRYGN, ZNF827, ULK3, CLK3, SLIT3, PROZ, CD19, CLEC11A, IL22RA1, SBK1, UBE4A, RAB3A, UTS2R, CES4A, SYT17, ATOH7, SLC25A30, PLCL1, LPAR2, GRPEL2, SUSD6, CCDC97, NACC2, YJEFN3, THSD4, GPC2, FRMD6, RPL37A, C11orf91, TEX29, PSMB7, TRIT1, EP400, VWA7, CBX7, HAS1, PELI2, NEK4, TOM1L1, UNK, CREB3L2, ANKRD11, HLA-B, MFAP4, ASB1, POU2F3, GNS, LIN7A, PNPLA2, CDO1, EHBP1L1, SEMA3A, FERMT1, CYRIA, COL14A1, VAT1L, C8orf74, MTAP, IKZF4, CXXC5, IL11, SAMD1, TBX4, TNXB, SUCLG1, FBXL7, NFAM1, HLA-DOA, ERRFI1, PRR21, MEIOC, CDK5RAP3, GOLGA5, SPTBN5, NOTCH3, PON1, PCSK9, PTP4A1, SLC9A3, CD274, PPP1R1B, NME3, ADORA2B, YWHAG, RBSN, SKI, MAFK, PTPN21, TNFRSF11A, BRSK2, ROBO3, SRRM3, SH3BP5, TMEM86A, MYO16, COL18A1, PPP2R2C, MRPL20, NOD1, ZNF425, COXFA4L2, JMJD6, PDGFRA, OPCML, ZKSCAN4, ZNF718, BBS5, S100B, WWOX, FMNL2, ID3, CSGALNACT2, CCDC172, TCF7, KDM6B, LRP5, GPSM2, EVA1B, COX10, MYO1D, NR4A2, MAST1, SMG8, UNC5B, ECEL1, DCTN6, IQGAP2, METAP1D, ICE1, TBC1D13, LARP4B, IGSF21, KCNT2, VWF, UBR5, ADAP1, ZNF536, SLC28A1, DAAM2, ITGBL1, JPH1, H1-1, OCLN, ZNF84, FILIP1, DIP2C, KCNJ5, SLC9A5, STMN2, CD48, ARL4C, SEL1L, PTPRN, ZNF124, CNIH2, SLC25A37, IFIT5, MACROH2A2, TCHH, LRP3, PPP1R11, RFXAP, MARCKSL1, HS3ST5, PDZD7, PIEZO1, NOTCH4, TXNIP, MTURN, XXYLT1, MBOAT2, ZFP62, NAALADL1, TPPP, ARHGEF28, PCP2, HTR1D, TRABD, PITPNM2, ZNF184, METTL14, ZFPM2, M1AP, KLHDC1, SAA4, SLCO3A1, EMID1, PRRT1, DCHS1, APOC1, ZIC2, WDR90, SHCBP1L, PDYN, TAS2R38, ADHFE1, LOXL1, BCAR3, RUNX3, NTM, DLGAP4, CRYGA, MKRN3, MGAT3, LIMD1, ABCG5, PGA5, OR1F1, TSHZ3, NLRP2, VENTX, TBC1D9, IFT38, SPOCD1, KIF1C, NTHL1, FSTL1, CREB5, LRRN1, TRIM52, ZFP82, MUC6, SRP68, SMYD4, LEFTY1, ZNF624, E2F1, CAMK4, SLC5A2, B2M, MAPRE2, ECHDC2, JCAD, ZC3H12C, FEZ1, RAB19, SLC25A2, TACC1, MED13L, GIPC2, DEAF1, TBCA, DNAH1, PLCD3, RBP4, CCND1, HOXB7, TOB1, ZNF423, MESP1, TUBB, TCAF1, C14orf180, FOSL2, PHF20, ITPRID1, MTNR1B, CHD9, ADCY1, NOL4, TFR2, FBXW5, ZBTB38, REM2, NYNRIN, ZBTB7A, CCDC47, DNAH17, TGFBR3, SCFD2, LYPD5, VIPR1, SYTL3, HK3, LAMTOR5, NDST4, GLUD1, OTOF, RPS6KA2, LOXL4, SHANK2, SNRPF, MYORG, TRIM67, SLC22A16, PTAR1, MRPS27, ZAR1, ZDHHC21, CCND2, ETHE1, UBE2G1, CST6, HOXB3, AHDC1, CD84, PRDM8, SYTL1, BRD1, NSMCE2, ANK3, CLEC14A, CUL9, LPL, ELOA, TENM4, KCTD10, GLO1, STC2, RNF157, PSMD3, FNDC3A, RNF144A, RXRB, PEX14, CALM2, MSGN1, WNK2, CLIC1, ACTR8, CFAP276, KCNK9, LMCD1, GLIS1, RIPK3, CYP7B1, ALPG, EFCAB14, TRIM48, DCK, TMEM97, RESF1, H2AC21, ZFP41, DDIT4L, DLST, GATAD2A, RASA3, CCDC154, OSM, CACNA2D3, FOXK2, OTOP3, TOX, KIF6, FRRS1, EFR3A, ACOX2, GSS, ANKRD24, DISP3, ACTL9, DPM2, DSCAM, DYNC1LI2, TENT5C, PTPRQ, HSPB8, TLL2, EXOC6B, ARHGAP29, TBX18, ACAD8, MFHAS1, AXIN2, SLC15A5, HTR6, NAXD, USP10, FOXJ1, AGPAT3, SGMS1, ZNF256, LDLRAD1, NUAK1, ENPEP, RMDN1, CDHR1, OR4K2, LRP4, CD6, CCDC71, RNF207, DAPL1, FARP1, TNN, KDM5B, USP44, RHCG, NGEF, SCAND3, ITGB7, INPP5A, SPSB4, FBXL18, CD72, DGKE, GPR3, KCNS3, MAPDA, SHC2, PKD1L1, SUGCT, UVSSA, RALGAPB, TMEM167B, PDE6H, PXDC1, NLGN2, EVX1, EVI5, CD86, PTBP2, NAP1L4, KCNAB3, SOS2, MCCC1, BMPR1A, EGR4, ETV5, FYB2, RNF186, CIMAP3, NFIX, VWA3A, C22orf15, SERINC5, PARD6G, PLEKHG3, RAB3B
Column: epi-11-1487-s2.xlsx-Table_S3-Unnamed_11
Caption: Click here for additional data file

Paper: PMC6836223 (part 1 of 5)
